Paper: PMC4320548 (part 1 of 2)
Source: Rummagene, which extracts columns of genes from supplementary tables. Genes are given as human symbols even where the study used another organism, and not in the table's order.

Column: 12864_2014_6906_MOESM1_ESM.xlsx-Table_S3-Table_S3_Single_cell_RNA-Seq_EdgeR_analysed_data_of_single_MCF7_MCF10A_cells_FDR_0_05_FC_2
Caption: tested the protocol on single cells from two human epithelial cell lines MCF7 and MCF**1**  Additional file 1: Table S1: Housekeeper genes primer sequences. Table S2. Single cell RNA-Seq mapped reads information. Table S3. Single cell RNA-Seq EdgeR data. Table S4. Differentially expressed genes identified in both RNA-Seq and Affymetrix Array analysed data of single MCF7 & MCF10A cells. Table S5. WaferGen primer sequences for 173 amplicons. Table S6. NSCLC-PDX RNA-Seq EdgeR data. Table S7. MCIC up-regulated genes DAVID analysis. Table S8. MCIC down-regulated genes DAVID analysis. Table S9. MCIC up-regulated genes GeneSigDB analysis. Table S10. MCIC down-regulated genes GeneSigDB analysis. (XLSX 819 KB)
Genes (1407): PSMC5, GATA3, TIMP3, ENO1, GNE, MAFF, TGFBI, MYL9, TMEM116, MAGEH1, CTSB, GNG5, LETM2, ANXA4, ABCB10, TIMM44, GPAM, UTP25, TAF1D, IFIT3, VEZF1, SMAD2, CTSC, FSTL3, RASL11B, TRMT2B, ZBTB45, CRABP2, GLUL, ELF3, CRYL1, GINS1, SERPINB8, RERG, SLC25A24, UBE2C, DDAH2, GNA13, PTS, MARVELD3, ATP8B1, AHNAK2, F3, TK2, PSMB8, ATP6V1G1, CLDN4, PPP1R18, PLAGL1, IL20RB, SSR4, GET4, YIF1B, TCEAL9, SLC22A4, AGMAT, PLEKHA2, SLC25A12, COMMD6, LGALS3BP, ACAT1, AGR3, AP1S3, SLC18A2, AGR2, MYLIP, GPX4, PRICKLE2, DEGS1, HS6ST2, GSTK1, POLR1H, SFT2D1, BEND6, ALDH1L2, ERGIC1, SUV39H1, MALT1, JUND, CYB561, DLC1, PFAS, ZBTB38, CKB, TRIM39, HSBP1L1, FBXO32, RAB24, DDX21, RPL41, TENT5A, TMED7-TICAM2, SLC35C1, LRRC28, DOLPP1, SH2D2A, INHBB, MTMR11, SOX7, NOAZFP, TBL1X, FUT8, LAMC2, GCLC, CAP2, EIF5A, H2BC21, SP100, IRS2, ISOC1, FAM171A1, APLP2, ETHE1, PPP3CC, NCOA3, TMEM64, PHLDB2, HADHB, SMIM14, PAIP2B, NR2F2, AKR1B1, MAVS, PIM3, NOL11, RABGAP1L, KIF18A, TPD52, EFEMP1, SDCBP, TSPAN13, BROX, EGFR, BIVM, BCAR3, CMC4, RAB31, MPP7, PRKAG2, CCBE1, RNF114, ADRB2, MARVELD2, SLC22A5, OAT, RPL22L1, ZNRF1, MOCOS, LONRF2, KCTD12, MGST3, CRYBG3, SEC16A, COL4A1, UROD, TDRKH, LSM14B, THBD, MINPP1, ACP6, SERPINE2, AKR1C3, HOXA10, UQCRC1, S100A2, CSTF1, ENAH, PI4K2A, DNAJA4, WDR89, ASAP1, CRCP, MED13, PTTG2, HOXC13, AP2B1, MT1G, SLC6A8, SYNGR2, ZNF300, COL8A1, NR3C1, BRI3, CSTF3, SIPA1L3, TMEM59, ACOT4, HMGA1, CPSF4, NUP210L, HOXA1, RTL6, RGS17, ITGB1BP1, SAT1, BTG2, ARRDC2, PARP1, MT1X, TAP2, EEIG1, TUBA4A, RPS6KA2, PPP1R10, TCEAL8, UHRF2, MYO5C, SHC1, ZNF682, PHC2, ROS1, RGS16, PTGES, HOOK2, GPX1, HEATR6, THAP1, PCSK7, TLCD3A, TFAP2C, ADCY1, LGR4, ADSS2, FLNB, TMEM154, ESPL1, GSE1, CDC42BPA, SCMH1, PEX13, SYDE1, MRPL41, KYNU, AKNA, CCZ1B, CDC42EP3, TKT, CIAPIN1, ULK1, CACNA1H, SH3PXD2B, GSDME, FAM89A, ABHD11, PLPP2, ANGEL2, RIN2, MLLT11, SLC18B1, MRGBP, NUAK1, PLAU, RIPPLY3, GLCCI1, OLFML2A, RAB15, CD109, NDRG1, CNTLN, SERINC4, FHOD3, RAB3IP, LHX2, LANCL1, EVA1C, ANTXR1, ARV1, GSTM3, CSRP1, DHCR24, UPF3B, DIAPH1, DUSP6, IFT88, PLOD2, CPVL, USO1, POLR2G, ELK3, ZBTB21, PAM, HEATR1, LAMA3, TPD52L1, SPEG, INAFM1, COL12A1, KRT8, MICOS13, SEPTIN3, SEC24A, SDC3, RPS6KC1, PDHB, ABHD14B, ITGB2, CAVIN3, SMDT1, PRMT6, PAQR8, SGPL1, DDR1, MPC2, LMNA, PROCR, IDS, CCDC66, COCH, RDH13, INTS6L, PTPRE, CD9, PPP1R35, SPTSSB, FOXO1, TAX1BP3, DDIT3, NRCAM, DUSP7, S100P, ULBP1, COQ8B, DPYSL2, NAXE, OLFM1, HSF2BP, STXBP4, FKBP5, BNC1, NMU, SERPINA3, ESRP1, CELSR2, CPS1, TSEN54, IRX3, IFRD1, GRB14, PGM1, PSMD6, TXNRD1, OAF, TMEM38B, BCAS2, IER2, NT5E, NAE1, PRSS23, XBP1, C8orf58, PALM2AKAP2, GDAP2, IGFBP4, TC2N, BIRC3, BACC1, SYT1, MAP7, NAPEPLD, OXCT1, LLGL2, B3GALNT1, HES6, MSN, KANK1, MNT, C14orf132, CD99, EEF1A2, NF2, MED31, ZNF75D, CALD1, S100A4, CDK13, ZNF675, B4GALT1, TSPYL5, CD44, DSCAM, RAE1, TARBP1, OPTN, CDC34, ERCC6L, RHOB, CLTC, BSPRY, BLMH, UVRAG, RAB25, LY6K, TDRP, LBR, RMND5B, MOB3B, LAMB3, MPZL1, FHL2, LGALS8, GRHPR, CBS, SUPT4H1, CTSD, KLF5, SNX24, CTDSPL, B3GAT2, ZNF580, NAXD, TRIQK, SMYD2, ENTREP3, TP53I3, S100A10, DCUN1D5, FAM3C, AOX1, ANGPTL4, DDIAS, ZNF823, SMIM29, GOLT1B, PARP14, RHOBTB3, TPM2, NAV2, PM20D2, RARG, SACK1A, EIF1AD, SOX15, SEC14L2, SLC60A2, NT5C2, H4C8, IFNGR2, GATD3, SNCA, HOXC8, HPS4, DHTKD1, SLFN5, ZNF703, NEDD4L, DSG3, GRB2, PGAP4, PGCKA1, INPP5F, KIF24, CLDN9, POPDC3, RNF126, COA6, DBNDD1, SLC43A3, S100A6, ZNF217, PATJ, GJB7, ZFP1, GIN1, RFWD3, RSPH10B2, TRIM39-RPP21, SNAI2, LDLRAD4, NTN1, CAVIN1, TMEM268, KIAA1191, SLITRK6, CAMK1D, ANXA5, IFI16, EGLN1, UBLCP1, GATA2, SLC30A1, PYCR1, LDHA, SBK1, KRT6A, ADORA2B, RAB4A, DLK2, POLR2B, TIMM13, PKP2, SPINT2, NNMT, PURB, LUC7L, SCPEP1, ANXA3, TRIM33, SOX2, SLC17A5, IFITM3, AK3, MT1H, NRBP1, RP2, RNF122, SLC16A3, FOXP1, FGFBP1, ALOX5AP, AGPS, HOXA9, NPC2, HINT1, FBN2, BCAS4, RBM34, EFHD1, WDR5, ZNF526, FZD4, RNF145, JAM3, GTF3C4, IFT25, TLNRD1, GNG11, ENTREP1, GNG12, RBM47, RET, CCDC170, AK7, TMEM117, ITPRIP, CBX6, POC5, PIERCE1, VIM, TSC22D3, FANCB, ALDH3A1, HTATSF1, EMP1, CSDE1, FN1, PTK2B, OSBPL9, SVBP, GAS2L1, DDIT4, ZNF772, EPHX4, ASMTL, JARID2, ZMAT3, SLC16A1, GJC1, CHD6, SKA2, ITPRIPL2, KRT80, HSPA1B, SLC9B2, FBP1, PITPNM3, TMED7, HOXA5, PFDN4, ZNF100, TMTC1, MT2A, TMX3, TSPAN3, PKIB, CNIH4, DUSP1, TRMT10B, RPS28, DCPH1, PCDHB2, TMEM43, SLC39A14, QRFPR, SERPINE1, SPATA2, PPCS, PROM2, C1orf210, SLC25A35, LRATD2, ARID4A, CSF3, SLC26A2, ARL6IP5, ACYP1, PHF11, H3-5, FTSJ3, MGST2, EZR, KCTD1, GLT8D1, ADGRG1, OSR2, HSPA1A, KMO, IGFBP5, TLE5, MOCS3, TNNT1, MSX2, ZHX2, TMEM101, CAPN2, ANPEP, RMDN1, MAP10, BSCL2, ABCG1, SLC20A1, LIMK2, PIP4K2C, TMEM79, ARFGEF3, B3GALNT2, AP1M2, MED10, C1orf116, AMOTL1, PPDPF, RFC3, TFPI, PEX7, TIPARP, APPBP2, COPS8, RPH3AL, ASNS, RNASEK, ERBB3, IGF1R, SDHAF3, RAP2C, CAST, FGF2, HTRA1, IFITM2, ZYG11A, SCUBE2, ZBTB26, TXN2, IKBIP, H4C3, SYBU, SHFL, CDC50A, TIMM17A, NOC3L, PEX6, TFF1, FOXA1, MREG, CDK14, ABCC1, AKR1C1, MYB, CKLF, PGAP6, ODC1, H2AC6, NHLRC1, CD59, ARHGAP20, PLAT, KLF13, ADIPOR1, C5orf46, CYTH2, NELFCD, CEBPA, SP110, GM2A, MARVELD1, IL17D, RAP2A, ZFYVE9, SH3BGRL3, COQ8A, LRRC8B, RNPEP, OAZ1, EDEM2, LARS1, LDHB, BBS4, SRGN, TMEM54, EPAS1, CDKN2D, PEA15, VPS41, RUNX2, SNRPN, SERPINB5, TRABD2A, TIGD6, TUBD1, MPRIP, ECI2, TTC3, PREX1, S100A16, CTNNA1, P4HA2, SIK1, TRAFD1, PLEKHA1, ACO1, KAT6B, TSPAN15, NHERF1, RPP21, NAV1, ITGA6, DNAJC15, PLEKHF2, CCDC80, CXXC5, TBC1D30, ZNF512B, GAL, HAUS7, GBE1, THSD1, NXN, MT1A, CCDC71L, SP1, RANGRF, ATP5MC3, IER3, SLC27A2, PON2, CRIM1, HIP1, MGAT4A, IL1A, BRIP1, SACK1D, ARID3A, AXL, UBAP1, ATP5IF1, BPNT2, RAB11FIP5, EHD2, EOGT, SMARCD3, PDPN, PDGFRL, ARF4, ZSCAN18, KCTD14, LYSET, ZNF71, HEY2, SULT1E1, COL17A1, BLVRB, VMP1, FAM174B, HLA-C, CEBPD, AMIGO2, ANXA9, ARHGEF16, MDP1, KREMEN2, CAP1, PPM1D, FIGNL1, ADGRL1, MAPK1, FOXF2, SUGT1, GUK1, VCAN, DYNLT3, RAB34, HSD17B10, HSPB1, DNER, B4GALT2, LINS1, ATP9A, CDA, MOSPD1, CADM1, SLC29A2, KLF6, GPX8, SELENBP1, MAP1B, MARK1, RAC2, CAPZB, UGDH, PXDC1, USP32, PCED1B, PTGR2, CD46, CAPG, PHGDH, RETREG3, PAQR5, DCTD, NOTCH3, PLAAT3, MED27, PVR, TREX2, SYTL5, ST3GAL1, ATP6AP1, CHCHD5, FAP, RAD51AP1, WDR54, KYAT3, FOXRED2, BEX2, TMT1A, VAX2, ALDH6A1, PINK1, EFNB2, VDAC1, IGFBP6, UPK2, FXYD3, METTL22, SYNM, CAV1, GDF11, KDSR, SFT2D3, HMGN5, TMEM123, SF3B4, SCNN1A, ZNF813, HJURP, TFF3, TMPRSS4, NMD3, SLC44A1, MT1E, THOC7, SLC16A2, BNIP3, RTN4, SFRP1, ST6GALNAC4, AASDHPPT, TNFRSF10B, GRHL2, TMBIM1, BORCS8, PLS3, CLCN3, CTNND2, GJB5, SPDEF, YAP1, ATP5F1E, PLXND1, ELL, ARSJ, CDC16, CPEB4, LGALS1, SGK1, CIP2A, SNX7, IPO5, DNAAF5, UBE2QL1, RBM27, SAA1, CARD16, SLC9D1, ARFGAP3, MED24, H2AJ, SQSTM1, DKK1, LYPD1, ZNF12, CBFA2T3, SRPX, TMSB10, SNX9, NOL4L, GREB1, TMEFF1, CYTH1, PID1, LRATD1, MLPH, ARL2BP, PPP6R1, KCNK6, USP42, AFAP1L1, ZMYM5, ARHGAP36, CSTA, CEP15, SLK, ACOT9, ANK3, SLC36A4, POLD4, ZNF76, MARCKSL1, GLRX, RPP25, ZBTB22, PIK3C2B, NDUFA11, DTL, LAGE3, TRIM24, RP9, IDH2, PRR15L, TRIM37, CNTRL, CDH1, ESR1, GCA, ERCC2, GLS, DLX1, FAM221A, CLDN3, FAM120AOS, NUPR1, BEX4, GPR39, ZNF468, NDUFS2, HIPK2, SIGMAR1, SEPHS2, GNPAT, WLS, NHSL3, RAB11FIP4, KIAA1217, ITGB4, DHX40, CCNG1, DYNC2H1, STK36, STOM, CYBRD1, EI24, SOX4, ARHGEF2, VAV3, MYO5B, LMAN1, HPCAL1, SHKBP1, DNAJB12, TMC4, DNAJC3, EEIG2, EXTL2, MAPT, SQOR, DOCK6, AKR1C2, SPAST, GLUD1, ATP5MC1, CAVIN2, FNDC10, TM4SF1, DNPH1, OPA1, RBMS1, LIMCH1, PLEK2, SH3KBP1, ARF1, LPAR2, NAGK, CCDC107, ATXN1, SLC50A1, TRIB1, DIXDC1, GPRC5C, IL18, PARP12, DDTL, RBPMS2, ANXA2, SFXN2, SOCS2, COQ7, HIPK1, CCN1, PRR11, RNF187, HIF1A, MCRIP1, SVIP, HGSNAT, PABPC4, VRK3, JUP, TAGLN2, GADD45A, KRT81, RLN2, ATP6V1H, C19orf33, INTS2, INPP5E, CLIC4, EFHC1, SFMBT1, RHOV, G3BP1, CDT1, AKAP12, FDFT1, CTPS2, SIKE1, DDT, ELOVL6, TIMP1, NRBP2, YARS2, CEP72, FBXO28, SULF2, HSD17B2, HOXA4, GSTP1, ZNF625, YBX3, DDX19B, RSBN1L, CUTA, BAIAP2L2, DPM1, AURKA, CENPX, CCDC88A, BMP7, CCDC50, BAMBI, CLDN7, ASRGL1, MRPS23, RAD50, PARD6B, FBLN1, ACTN1, PIAS3, PDCD2L, SLC39A11, OPN3, KRT18, ZNF3, EML4, BRWD1, NRAS, HSPA4L, MYO6, HSPA2, SLC37A1, ZNF552, CIRBP, MSRB3, FSCN1, RPS6KB1, DIP2C, ZNF75A, C11orf68, PPM1F, ROGDI, CDH2, CDCA8, S100A8, PPT2, WDR5B, CAPRIN2, JADE2, CDC42SE1, BIN1, RTF2, POLR3G, SLC7A5, TSNAX, ITPA, LAMB1, ACSL4, AQP3, EPCAM, CASKIN2, TAGLN, ZNF480, KRT5, ZBTB16, TRMT1L, FAM216A, CDK11A, MRNIP, B2M, ARL4A, CNN2, RNF135, EPRS1, QNG1, SECISBP2, DSC3, CASP4, TMSB15A, SDHAF4, GCLM, LYPD6B, NENF, TRAM1, RAB40C, ZNF572, CDC42EP4, TOMM20, MTMR2, C3, KIFC1, B3GNT5, TIMM17B, ZDHHC4, RTN1, HES1, DNAJC10, RTL8B, AIF1L, TWIST1, GRAMD1A, PLAUR, RAD51C, GOPC, TM2D1, TAF9B, H2AC11, IGSF9, JUNB, SCD, CDC50B, SEPTIN6, TRNP1, ADRA2C, DUSP23, MLKL, H1-0, SSR3, AVPI1, GNA15, MFAP4, UCP2, ARHGEF5, CFAP97, MB, KRT14, DOCK9, FH, HSBP1, ZNF177, TSLIG2, FREM2, DAGLA, IGFBP7, EGFLAM, RIOX2, FSTL1, PCP4, KRT13, SLC39A6, CAMLG, FDPS, UAP1, GNAS, ETF1, SIMC1, SYNGR3, ZNF627, ATP11A, ECHDC1, C5orf24, SLC24A1, ANXA1, RASD1, WDFY2, PSTPIP2, POLQ, FECH, TFCP2L1, GMEB1, DEXI, TUBB6, TOB1, MBD2, PRKAR2B, SH3BGRL, ENSA, TGFBR2, TIMP2, PAN2, NCLN, TAF5L, EMC3, SOWAHC, DMTN, POSTN, SLC44A2, PLXNA2, PTGR3, MRPL40, SH3BP5, CRLF1, HERC1, ZNF697, GSTO1, KRT17, NRARP, SIRT5, FUCA1, ARMCX3, TXNL1, SEMA3C, ITM2B, MZT2B, TASP1, RWDD2A, PRXL2A, FKBP10, ERMP1, HENMT1, ADAM9, EIF1AX, DCDC2, LDOC1, COL4A6, FBRS, TIMM10, HOXC11, RTTN, ING3, IARS2, KRT7, SMPD1, TTL, GFRA1, ZNF354C, LRRC1, MGST1, H2AX, CXXC4, SUPT3H, KRT19, PPM1E, TICAM2, IER3IP1, ARPC5, KIFAP3, ZNF655, ASB1, AADAT, IL6ST, SLPI, ZFAND2A, OGFRL1, NMRAL1, DZIP1, VCL, NEXN, MAT2B, HSDL1, ZSWIM7, SPARC, TNS4, SLC46A3, SERINC2, TBC1D2, MFAP3, CLCA2, ATXN7L3B, GPR87, SMIM3, MAP3K21, PYGB, F2RL1, BCAS3, BRINP3, PTTG1, TEAD2, CFI, INPP1, VEGFC, NUP133, NTPCR, CA12, ACTMAP, PSAT1, RSBN1, EMP2, PDLIM1, STAMBPL1, LPGAT1, RBM12B, ARHGDIB, DMWD, LOX, REXO2, TMBIM6, YOD1, LTBP2, TFCP2, TXNDC17, COTL1, SPART, C1orf56, SEPTIN10, PAFAH1B2, ZNF92, TPSG1, KDELR2, MAP7D1, TIAM1, CNN3, DYRK4, ZYX, SDSL, NPNT, GDF15, MIDN, RARA, SCNN1G, AFG2B, SYTL2, HOXA2, PSRC1, FKBP14, IFI27L2, MAPK7, TJP3, NFIX, UPK3B, UPP1, CEP170, YBX1, FBXO7, COL18A1, SELENOF, EGR1, DNALI1, MTF1, FERMT1, ABLIM3, TNFRSF10D, COL4A2, SLC35F2, MCFD2, FXYD5, KDF1, ZNF786, FDX1, IFNGR1, CDCP1, SARS1, ACBD3, NCEH1, METTL4, THBS1, SPATA13, PDE4D, IGSF3, SERINC1, ACKR3, UFC1, GID8, TOR2A, AP4B1, ARPC5L, TSPO, SAT2, PCK2, PLD5, LARGE1, MKNK2

Column: 12864_2014_6906_MOESM1_ESM.xlsx-Table_S3-Unnamed_1
Genes (1421): TAP2, EMP1, GATD3, GPAM, MSANTD3-TMEFF1, ZNF675, EPCAM, SFRP1, TTL, ADIPOR1, ESPL1, RAD51C, HIP1, TM2D1, PALM2AKAP2, MRPL41, ANXA4, EIF1AD, BCAS4, CAPZB, ARV1, S100A8, INHBB, CASP4, TBC1D30, ATP5MC3, UBLCP1, ENO1, SOX2, PKP2, HEATR1, TMEM54, BORCS8, KCNK6, FAM171A1, ZBTB26, CA12, SLC39A14, AASDHPPT, ZNF71, DDIAS, NCOA3, NOAZFP, KRT8, NT5C2, SLC22A4, PPCS, PARD6B, DUSP7, SUPT4H1, PABPC4, SCMH1, SH3BP5, NRARP, MTF1, COL8A1, NMD3, CFAP97, CAPG, FDFT1, AP4B1, RTL6, MRPS23, TUBB6, BPNT2, ST3GAL1, LBR, INTS6L, TMBIM1, LRRC1, HMGA1, DLC1, PAN2, RAB3IP, SUV39H1, SERINC1, ETF1, ZBTB16, TMEM268, DHTKD1, MRNIP, CRLF1, IARS2, STK36, FAM216A, TMEM79, CAP1, ZNF580, CD44, H4C8, MAPK1, CEP15, SSR3, EDEM2, SEC24A, ZNRF1, DNAJB12, LAMA3, SNX24, FBLN1, JADE2, CIRBP, MT1G, ROS1, HSPA4L, SPEG, XBP1, CDCP1, PSTPIP2, SYNGR3, NF2, SLC16A1, RTF2, GM2A, PRKAR2B, LY6K, CSRP1, TXN2, UPF3B, NAV2, SIRT5, RNASEK, C8orf58, LAMB1, CAVIN1, CELSR2, CLCA2, RLN2, TNFRSF10D, ZNF12, RBM34, RARA, DNPH1, PPP1R10, TMPRSS4, HOXA2, DNALI1, NFIX, TSPAN13, RNF135, CCZ1B, TIMM44, LIMCH1, KANK1, LLGL2, AVPI1, SOCS2, HES6, LHX2, HSPB1, ARL6IP5, DYNC2H1, CAMK1D, SLC36A4, ITPRIPL2, RAB34, RP9, SEPTIN3, RNPEP, NAXD, CEP170, TRIB1, TMT1A, SFT2D1, RAB31, MOSPD1, DOLPP1, ACP6, NDRG1, NPC2, GLCCI1, POPDC3, LMAN1, PROCR, ZNF682, RARG, ATXN1, PSAT1, CAMLG, SLC18A2, TEAD2, ATP11A, CDC42EP3, ARL4A, TAGLN2, CDC42EP4, SLC24A1, FREM2, KMO, OAZ1, ITPRIP, ANPEP, SUPT3H, GNA13, TDRP, SDSL, PGM1, MT-ND4L, JAM3, PURB, HOXB7, JUND, POLR1H, UBE2C, ZNF217, C19orf33, TAGLN, NT5E, AURKA, RMDN1, SERINC2, TIMM13, RPH3AL, SLC17A5, LETM2, KLF5, SMPD1, ZNF697, HOXA1, GID8, SYDE1, HS6ST2, DDIT3, PTS, CPVL, FOXF2, ATP6V1H, ERCC6L, SNRPN, COQ8B, EFHD1, DNAJA4, SEPHS2, EMC3, TXNRD1, PXDC1, GPX4, TMEM59, CDT1, SELENBP1, DDTL, ITGB2, IRX3, SERPINB5, TMSB15A, IFIT3, RGS16, UBE2QL1, HSPA2, SOX4, ASAP1, RIPPLY3, CTNND2, ZNF512B, FAM89A, IRS2, ZNF100, POSTN, B3GALNT1, TFPI, PHF11, ZNF526, TTC3, RANGRF, UFC1, RIOX2, IL18, TMX3, CSTA, ACYP1, TCEAL9, LUC7L, SYT1, HOXA5, MTMR2, UCP2, HTATSF1, PLAT, ITPA, SIMC1, MAVS, SULT1E1, TREX2, BEX2, HOOK2, TCEAL8, PDLIM1, TIPARP, VRK3, HSPA1B, COA6, DSG3, LAMB3, OLFM1, LONRF2, RPL41, THSD1, POC5, CEBPA, PRXL2A, SH3BGRL, CRIM1, HIPK1, ZNF229, KRT80, PSMB8, EPHX4, AOX1, TUBD1, PRRC2B, EIF5A, ZNF823, NOC3L, MINPP1, BMP7, BRINP3, ZNF75A, THOC7, OGFRL1, HMGN5, DLX1, RHOB, MNT, RPS6KC1, CBFA2T3, POLR2B, PYCR1, SLC35C1, PTPRE, ERGIC1, ARID3A, YBX3, GUK1, PIM3, TIMP1, RPS6KB1, ZNF354C, PAFAH1B2, ACSL4, CRCP, SH2D2A, GNG11, NRBP2, B3GALNT2, MAP7D1, SQSTM1, HINT1, ARHGDIB, RAB24, KIAA1217, P4HA2, FSTL3, GCLC, TRABD2A, ARHGAP20, HES1, GAS2L1, CSTF3, SPINT2, ASNS, SYNM, WDR54, SAA1, AKR1C3, TASP1, QRFPR, CLCN3, B2M, GRHPR, TNFRSF10B, DYNLT3, CAP2, AP1M2, RAB25, PSRC1, ZNF813, OAT, RBM27, USO1, CSTF1, IDH2, PTGES, SLC39A6, SRPX, CPSF4, SLC37A1, KIFAP3, CD9, FLNB, DDR1, VAV3, ADAM9, IFITM2, SMIM29, SCPEP1, COL4A1, SLFN5, SLC9B2, ANXA5, CDC42SE1, MYB, CSDE1, CASKIN2, FXYD5, RNF122, DTL, CYB561, EMP2, AKAP12, DNER, KDF1, FHL2, TSPAN15, PSMD6, BIRC3, MSN, CCDC170, LRATD1, BLVRB, MB, GOLT1B, KIFC1, RHOV, KIAA1191, TMTC1, DEXI, MARVELD2, UHRF2, CCDC71L, SPTSSB, ATP8B1, SLC16A2, CPEB4, ZNF300, ITGB4, TRIM24, SIK1, NRBP1, ELOVL6, FOXP1, PYGB, SVBP, SPARC, CCBE1, PDHB, LTBP2, CIP2A, BRIP1, ASMTL, RAB11FIP5, EI24, MREG, GBE1, AKNA, FGFBP1, CDK11A, IGSF9, SNX7, TOB1, TFF3, RBM47, CDC50B, CNIH4, CNTLN, ALDH3A1, LRRC8B, PDE4D, GET4, NXN, SGK1, CKB, LAMC2, DDT, DMTN, ABCB10, MPC2, NDUFA11, ZNF480, ADGRL1, KREMEN2, IER2, PITPNM3, SERPINA3, H1-0, ANXA1, DDIT4, NAGK, GNE, PLD5, GPRC5C, EPRS1, ANXA2, SERINC4, SLC25A35, NUAK1, SQOR, CLDN3, GAN, APPBP2, MPZL1, SYTL5, SNCA, CRYL1, EVA1C, CDC50A, INPP5E, PPT2, VMP1, ROGDI, EEIG2, CCDC80, MED27, STAMBPL1, RTL8B, PPDPF, CAVIN3, WDFY2, B4GALT2, ARHGAP36, JUNB, TMEM154, SH3BGRL3, IL20RB, DNAJC3, KCTD14, UVRAG, SF3B4, TFCP2, GPX8, USP42, ZHX2, KDSR, SMARCD3, RPP21, ZNF3, TMEM43, LINS1, EGR1, HLA-C, H2AC8, SHC1, TSC22D3, ESR1, GOPC, ZNF76, METTL4, RTN4, PTGR2, PTTG1, PM20D2, TRMT1L, ZBTB38, TAF1D, PEX13, FSTL1, ISOC1, CDC34, IGFBP7, ITGA6, USP32, MOCOS, TRIM39-RPP21, MT2A, TSPO, TRIM37, TRIM39, ARFGAP3, LMNA, RGS17, UAP1, DCTD, RPS28, KAT6B, BIVM, ALOX5AP, GRB2, GATA3, CALD1, POLQ, ATP5MC1, KRT7, COL18A1, FAM174B, LANCL1, RBPMS2, ARF1, MKNK2, FKBP10, ZNF772, FH, SLC39A11, ATP9A, POLR3G, ATP5F1E, LGALS3BP, HOXA10, IFITM3, SLITRK6, CBX6, RWDD2A, PVR, GSDME, CAPN2, ARFGEF3, SP100, IFT88, LPAR2, SPATA13, PIP4K2C, GTF3C4, CDK14, BAIAP2L2, LRRC28, KRT14, CHD6, ACAT1, ZNF703, SOD2, KIF24, ARHGAP23, KRT17, FBXO28, ENTREP1, SCNN1G, EFEMP1, ZNF75D, SH3KBP1, RNF145, CXXC5, ENAH, SSR4, CDH1, AXL, TSPYL5, HPCAL1, TRAM1, RFWD3, PRR11, REXO2, TMEM123, GSTM3, RSBN1, CLIC4, CYBRD1, CAPRIN2, HIPK2, INPP1, GIN1, NAPEPLD, GSTO1, MAP1B, IDS, SNAI2, HOXC13, MPRIP, IPO5, IGFBP6, B4GALT1, DZIP1, PEA15, ITM2B, C1orf210, C5orf24, TLE5, SLC44A1, RET, ZNF786, GCLM, HIF1A, COMMD6, HJURP, AGMAT, ARHGEF2, ABCC1, TNS4, C1orf116, HOXA4, ODC1, ADGRG1, LSM14B, SOX15, TFCP2L1, AKR1C1, ITGB1BP1, EPPK1, PCDHB2, CCDC66, GLRX, ADRA2C, NHSL3, SAT1, RNF126, LRATD2, ESRP1, TSNAX, PEX6, IL1A, PCSK7, ZNF177, LOX, EEIG1, CCDC50, DNAJC10, RUNX2, SLC26A2, HOXA9, STOM, MED24, PCP4, FKBP14, PON2, CTNNA1, TMC4, UTP25, CNN3, NMRAL1, SLC9D1, NEDD4L, MZT2B, TC2N, EOGT, ARHGEF5, GSE1, SLK, TIAM1, LYPD6B, DDAH2, ATP6V1G1, TMEM117, PLOD2, S100P, SEC14L2, ULBP1, SLC29A2, NTPCR, NOL11, H2AC6, PAM, ECI2, CTPS2, NUPR1, SYNGR2, GATA2, DPM1, WDR5, RAB4A, MARVELD1, DAGLA, BBS4, MT1X, RFC3, CRABP2, DIP2C, ANTXR1, SLC46A3, NRCAM, SCUBE2, TBL1X, CTSC, MAP10, DCDC2, MED31, COL4A2, FAM3C, DSCAM, CD59, BSCL2, DPYSL2, FECH, CAV1, WLS, EML4, EZR, PLAAT3, THAP1, TSLIG2, PCED1B, PIAS3, ZYX, CBS, CDCA8, PFDN4, KRT18, NHERF1, PDGFRL, CNN2, TGFBI, FOXA1, MGST3, SHFL, PTGR3, HPS4, HERC1, GDAP2, DDX21, GPR87, FOXRED2, MLLT11, TIMP2, COL4A6, TIMM10, H3-5, CIAPIN1, NMU, SOX7, HOXC11, YOD1, AKR1B1, SVIP, SPATA2, H2AJ, SLC25A12, CEP72, APLP2, TUBA4A, SAT2, SLC44A2, FUCA1, ASRGL1, MYO6, FAP, EGLN1, IFNGR1, MAT2B, NEXN, CLDN7, STXBP4, DYRK4, RAP2C, GLUD1, FBP1, TENT5A, GLT8D1, ARID4A, DUSP6, UGDH, KRT19, MGAT4A, MT1E, PLAU, CTDSPL, TICAM2, DLK2, PARP14, GFRA1, ZMYM5, SIKE1, F3, BLMH, PLPP2, MGST1, DEGS1, DSC3, GPX1, BEX4, EGFR, BRI3, VIM, SERPINB8, CLTC, NR3C1, RAD51AP1, OAF, NCEH1, MOCS3, MT1A, LDHA, TSEN54, BCAS2, SNX9, LIX1L, POLR2G, NHLRC1, TNNT1, RAB15, CTSD, METTL22, YARS2, TIGD6, PROM2, HSF2BP, PGAP6, FDX1, ZNF92, MICOS13, MED10, ZYG11A, MAPK7, LGALS1, NENF, SYBU, FKBP5, SBK1, VEZF1, ACO1, AKR1C2, BNIP3, PI4K2A, RTN1, UPP1, EFHC1, CNTRL, HOXC8, GRAMD1A, PIK3C2B, SP110, SUGT1, NOL4L, RBM12B, ZNF552, PINK1, TRNP1, ZDHHC4, TMED7, FXYD3, DUSP1, ACTMAP, TRMT2B, PCK2, UPK2, ZSCAN18, CKLF, PGBD3, IFT25, ERMP1, SEPTIN10, INTS2, AP2B1, COPS8, SLC30A1, NTN1, MARCKSL1, MAPT, IER3, MYO5C, C5orf46, ANGPTL4, TPD52L1, RMND5B, NUP210L, SULF2, TRIM33, ATP5IF1, HSPA1A, SH3PXD2B, KYAT3, TIMP3, CDH2, ANGEL2, ALDH6A1, PRICKLE2, SCNN1A, KCTD1, ANXA3, EIF1AX, AGR2, SGPL1, SLC20A1, SCD, POLD4, LIMK2, CEBPD, CPS1, TMSB10, TARBP1, SLC25A24, CARD16, FN1, RETREG3, TGFBR2, SLC6A8, MSX2, CLDN4, TM4SF1, SERPINE1, H4C3, C14orf132, B3GAT2, DNAJC15, ANXA9, MARVELD3, PAQR8, SYTL2, TP53I3, FHOD3, CDKN2D, SDC3, RPS6KA2, SOWAHC, ZMAT3, AHNAK2, MOB3B, TJP3, RSPH10B2, RDH13, MGST2, MCFD2, ARF4, ABLIM3, S100A2, PTK2B, LAGE3, RHOBTB3, CCDC107, CSF3, MUSTN1, IGFBP4, KRT6A, DMWD, TSPAN3, SLC35F2, S100A16, TIMM17B, OSBPL9, TPSG1, GNG12, HSDL1, NAV1, MLPH, SLC43A3, ABHD11, PPM1E, OPN3, PPP1R18, QNG1, MRGBP, HGSNAT, TMBIM6, UPK3B, HADHB, H2AX, PLS3, RPP25, ST6GALNAC4, ACTN1, BTG2, KCTD12, ADCY1, SNURF, ENSA, OLFML2A, GMEB1, ARPC5, DCPH1, NELFCD, GLUL, PARP1, IL17D, RASL11B, PCDHB16, MSRB3, PDPN, TPM2, PLAUR, SHKBP1, CD99, HEATR6, MLKL, MARK1, ZNF627, GRHL2, MYL9, ADORA2B, PSMC5, RAP2A, TMEM64, CHCHD5, TOR2A, MALT1, SMDT1, PGAP4, ZSWIM7, RAB40C, TAF9B, PLEKHA1, BCAR3, MAGEH1, CDK13, PLEKHA2, ATXN7L3B, NUP133, SEPTIN6, SEMA3C, CRYBG3, ATP6AP1, EFNB2, DCUN1D5, SIPA1L3, ACBD3, HENMT1, TKT, NOTCH3, NR2F2, TXNL1, PRMT6, VAX2, VCAN, FZD4, CD109, GJB7, TAX1BP3, UQCRC1, IKBIP, GJB5, ZFAND2A, KYNU, GTF2H5, SDHAF4, LYPD1, PIERCE1, UROD, MIDN, C3, AIF1L, GINS1, TMEM101, VEGFC, SPDEF, KRT81, RAC2, HSBP1, THBS1, TOMM20, MFAP4, MT1H, FTSJ3, S100A4, CFI, IFNGR2, CXXC4, DBNDD1, KRT5, ZFYVE9, CYTH2, OXCT1, FOXO1, ECHDC1, HSD17B2, PLEK2, KLF13, PPM1F, KIF18A, IFI27L2, GSTK1, AMOTL1, JUP, BROX, MBD2, SKA2, IL6ST, PPP6R1, HTRA1, DHX40, ACOT4, GRB14, SDCBP, ELF3, TPD52, IGFBP5, EXTL2, AFG2B, PPM1D, VCL, ANK3, NCLN, COQ7, RBM8A, CUTA, COL17A1, AP1S3, TXNDC17, PLAGL1, GSTP1, SEC16A, TAF5L, OSR2, RP2, CCNG1, BCAS3, NAXE, LGALS8, IFRD1, GAL, TFAP2C, PDCD2L, FGF2, LPGAT1, ELK3, FAM221A, SFMBT1, MFAP3, WDR5B, TMEM38B, PARP12, PPP1R35, AADAT, LARS1, COL12A1, GPR39, SMYD2, TMED7-TICAM2, FSCN1, DOCK6, EGFLAM, HAUS7, SMIM14, PKIB, RASD1, MYO5B, INAFM1, MTMR11, RPL22L1, ARL2BP, COTL1, NDUFS2, DOCK9, FAM120AOS, DIAPH1, IGSF3, RTTN, LDLRAD4, HEY2, H2BC21, LGR4, SECISBP2, SDHAF3, ARHGEF16, BIN1, RNF114, BSPRY, CADM1, ULK1, RNF187, ZFP1, SLC27A2, LDHB, ZBTB21, G3BP1, COCH, PLEKHF2, CLDN9, BACC1, PATJ, RABGAP1L, SLC22A5, KRT13, BEND6, JARID2, SMAD2, ARSJ, GREB1, CMC4, CTSB, MYLIP, DKK1, PAQR5, ZNF655, PRR15L, SFXN2, H2BC9, PTTG2, ACOT9, H2AC11, ARMCX3, CACNA1H, B3GNT5, SLC50A1, PLXNA2, ABCG1, CAST, IER3IP1, VDAC1, TK2, ADSS2, ERCC2, TBCE, RAB11FIP4, ARRDC2, CYTH1, TBC1D2, SP1, KLF6, GCA, FIGNL1, ARPC5L, GADD45A, SLC7A5, RIN2, YBX1, F2RL1, PRSS23, VPS41, NPNT, CCN1, SFT2D3, PFAS, TMEFF1, FBN2, KDELR2, OPA1, AK3, TIMM17A, S100A10, DUSP23, MCRIP1, GNPAT, LDOC1, FBRS, PPP3CC, NRAS, ERBB3, AK7, CDC42BPA, SLC16A3, MAP7, ZBTB45, DDX19B, PHC2, SIGMAR1, THBD, CDA, IFI16, SERPINE2, SRGN, PREX1, HSBP1L1, HSD17B10, COQ8A, ALDH1L2, RSBN1L, GDF15, BAMBI, DHCR24, PHGDH, CDC16, SPAST, TLCD3A, C1orf56, TMEM116, ETHE1, RAD50, FERMT1, SACK1D, MRPL40, LYSET, SACK1A, BNC1, PHLDB2, GLS, C11orf68, TFF1, BRWD1, PLXND1, MED13, ABHD14B, ELL, TLNRD1, AFAP1L1, AMIGO2, CAVIN2, ADRB2, NAE1, TRMT10B, DNAAF5, FDPS, NNMT, PEX7, SPART, ZBTB22, GNAS, ING3, PAIP2B, FBXO32, INPP5F, SLC60A2, MAFF, SMIM3, EHD2, MPP7, PRKAG2, YIF1B, DIXDC1, SLC18B1, AQP3, EPAS1, CCDC88A, AGPS, OPTN, GNG5, ASB1, UBAP1, TDRKH, TWIST1, GNA15, RNF115, EEF1A2, ACKR3, FBXO7, WDR89, RERG, RBMS1, TRIQK, GJC1, ZNF468, CD46, SLPI, GDF11, PGCKA1, ENTREP3, MDP1, ZNF572, LARGE1, FANCB, IGF1R, TRAFD1, PID1, RAE1, FUT8, S100A6, AGR3, YAP1
